Gene lists read by software from the paper's tables and supplementary files (Rummagene). Names were converted to human gene symbols, whatever the organism studied; row order is not kept.

Genes (7): F2, F8, ATP5PF, F9, F3, F7, F5
Column: fpsyt-11-00146.nxml--Unnamed_0
Caption: to 9,358 seclusion episodes and 54 cases (3.8%) were subjected to 703 restraint episodes (**Table 3**)  Cases with restraint episodesMain diagnosisF0/G30F1F2F3F4F5F6F7F8F9OtherTotal

Paper: PMC7066111
